Paper: PMC8687838
Gene lists read by software from the paper's tables and supplementary files (Rummagene). Names were converted to human gene symbols, whatever the organism studied; row order is not kept.

Column: 4536382.f1.docx-0-Name
Caption: Supplementary Methodology for the pET-01 ExonTrap minigene assay. Supplementary Figure S1: illustrating ExonTrap minigene findings. Supplementary Table S1: PCR primer sequences  Click here for additional data file
Genes (14): AFP BEST1 CDH20 EN1 FOXF1 HAND2 HPRT1 MERTK MITF PAX6 PHOX2B PMEL POLR2A RPE65
